Source: Rummagene, which extracts columns of genes from supplementary tables. Genes are given as human symbols even where the study used another organism, and not in the table's order.

Genes (1211): AARS1, AASDHPPT, ABHD14A, ABHD14B, ACAT1, ACAT2, ACLY, ACOT13, ACOT7, ACP1, ACTB, ACTBL2, ACTG1, ACTN1, ACTN2, ACTN4, ACTR1A, ACTR2, ACTR3, ADAM10, ADAM15, ADAM9, ADAMTS1, ADAMTSL1, ADGRG1, ADH5, ADM, ADPGK, ADSS2, AGA, AGRN, AHCY, AHNAK, AHSA1, AIMP1, AK1, AK2, AK4, AKR1A1, AKR1B1, AKR7A2, ALAD, ALCAM, ALDH16A1, ALDH7A1, ALDH9A1, ALDOA, ALDOC, ALYREF, ANG, ANKFY1, ANP32B, ANTXR1, ANTXR2, ANXA1, ANXA11, ANXA3, ANXA4, ANXA5, ANXA6, ANXA7, AP1M1, AP1S1, AP2M1, APEH, APLP2, APOB, APP, APPL1, APRT, ARF1, ARF4, ARF5, ARF6, ARHGAP1, ARHGDIA, ARHGDIB, ARL1, ARL3, ARPC1A, ARPC1B, ARPC2, ARPC3, ARPC5, ARPC5L, ARRDC1, ASAH1, ATIC, ATP1A1, ATP1B1, ATP1B3, ATP5F1A, ATP5F1B, ATP5F1C, ATP5PD, ATP5PO, ATP6AP1, ATP6AP2, ATP6V0D1, ATP6V1A, ATP6V1B2, ATP6V1C1, ATP6V1D, ATP6V1E1, ATP6V1G1, ATRN, ATXN10, AXL, B2M, B3GAT3, B4GALT1, B4GALT5, BANF1, BASP1, BAX, BCAM, BDH2, BID, BKGD, BLMH, BLOC1S1, BLVRA, BLVRB, BMP4, BOLA2, BPNT1, BROX, BSG, BTD, C1GALT1C1, C1QBP, C3, CA2, CAB39, CACYBP, CAD, CALB2, CALR, CALU, CAND1, CANT1, CANX, CAP1, CAPG, CAPN1, CAPN2, CAPNS1, CAPZA1, CAPZA2, CAPZB, CARMIL1, CAT, CBR1, CBR3, CCBE1, CCDC25, CCDC80, CCN1, CCN2, CCT2, CCT3, CCT4, CCT5, CCT6A, CCT7, CCT8, CD151, CD274, CD2AP, CD44, CD55, CD58, CD59, CD63, CD81, CD9, CDC37, CDC42, CDCP1, CDK1, CEMIP2, CEP55, CFAP20, CFB, CFH, CFL1, CFL2, CHEK1, CHID1, CHMP1A, CHMP1B, CHMP2A, CHMP2B, CHMP3, CHMP4B, CHMP5, CHP1, CHRDL1, CHST14, CKB, CLIC1, CLIC4, CLN5, CLSTN1, CLSTN3, CLTC, CLU, CMBL, CMPK1, CNDP2, CNN2, CNOT1, CNP, COL12A1, COL13A1, COL18A1, COL4A1, COL4A2, COL6A1, COPA, COPS4, COPS6, COPS8, CORO1B, COTL1, COX5A, CPA4, CPD, CPE, CPNE1, CPPED1, CPVL, CRABP2, CREG1, CRIM1, CRK, CRKL, CROCC, CRTAP, CRYL1, CRYZ, CS, CSE1L, CSF1, CSK, CSPG4, CSRP1, CST3, CSTB, CTBS, CTH, CTSA, CTSB, CTSC, CTSD, CTSH, CTSL, CTSO, CTSZ, CTTN, CUL3, CUL4B, CUTA, CXCL1, CXCL3, CXCL8, CYB5R3, CYFIP1, CYRIB, CZIB, DAD1, DAG1, DARS1, DBI, DBNL, DCTD, DCTN2, DCXR, DDAH1, DDAH2, DDB1, DECR1, DERA, DHRS11, DHX36, DIP2B, DIPK2A, DKK1, DLG1, DLST, DNAJA1, DNAJA2, DNAJB1, DNAJB4, DNAJB6, DNAJC3, DNAJC7, DNASE2, DNM2, DNPEP, DNPH1, DPP3, DPP7, DPYSL2, DSC2, DSG2, DSP, DST, DSTN, DUSP3, DUT, DYNC1H1, DYNLL1, ECE1, ECH1, ECHDC1, ECHS1, ECM1, EDF1, EDIL3, EDN1, EEA1, EEF1G, EEF2, EFEMP1, EFNA1, EFNA5, EFNB1, EGFR, EHD1, EHD4, EIF2A, EIF2S1, EIF3B, EIF3E, EIF3I, EIF3K, EIF4A1, EIF4E, EIF6, ELOB, ENO1, ENO2, ENOPH1, ENPP1, EPB41L2, EPHB2, EPHB4, EPS8L2, ERAP1, ERP29, ERP44, ESAM, ESD, ETFA, ETFB, EVPL, EXOSC9, EXT2, EXTL2, EZR, F3, FAH, FAM20C, FAM3A, FAM3C, FASN, FAT1, FAT4, FAU, FBL, FBN1, FBP1, FGFR1, FH, FHIT, FJX1, FKBP1A, FKBP2, FKBP4, FKBP5, FLNA, FLNB, FLOT1, FLRT2, FN1, FREM2, FSCN1, FST, FSTL1, FSTL3, FTH1, FTL, FUCA1, FUCA2, FXR2, G6PD, GAA, GALC, GALE, GALK1, GALM, GALNS, GALNT2, GALNT7, GAMT, GANAB, GAPDH, GART, GAS6, GATD1, GBA1, GBE1, GCNT1, GDI2, GET3, GFPT1, GFUS, GGCT, GGH, GIPC1, GLA, GLB1, GLG1, GLO1, GLOD4, GLRX, GLRX3, GLTP, GM2A, GMDS, GMPPA, GMPPB, GNA11, GNA13, GNAI1, GNAI2, GNAI3, GNAS, GNB1, GNB2, GNB4, GNG12, GNPDA1, GNPTG, GNS, GOLGA7, GOLM1, GOT1, GOT2, GPC1, GPC6, GPI, GPR180, GPRC5A, GPX1, GPX3, GPX4, GRB2, GRHPR, GRIPAP1, GRN, GSN, GSR, GSS, GSTK1, GSTM3, GSTO1, GSTP1, GUSB, GYG1, H4C1, HAGH, HAPLN3, HDDC2, HDGF, HDHD2, HDLBP, HEBP1, HEBP2, HEXA, HEXB, HGS, HIBCH, HIKESHI, HINT1, HINT3, HLA-A, HLA-C, HMGB2, HNMT, HNRNPC, HNRNPD, HNRNPDL, HNRNPK, HNRNPL, HNRNPM, HPRT1, HS6ST2, HSP90AA1, HSP90AB1, HSP90B1, HSPA13, HSPA1A, HSPA4, HSPA5, HSPA8, HSPA9, HSPD1, HSPE1, HSPG2, HSPH1, HTRA1, HTRA2, HUWE1, HYOU1, IAH1, IARS1, ICAM1, IDE, IDH1, IDUA, IFI30, IFT25, IGF2R, IGFBP1, IGFBP3, IGFBP4, IGFBP6, IGFBP7, IGFBPL1, IGSF8, IL11, IL18, IL1RAP, IL6, IL6ST, IMPA1, IMPDH2, INHBB, IQGAP1, ISG15, ISOC1, IST1, ITFG1, ITGA3, ITGA6, ITGAV, ITGB1, ITM2B, JAG1, JAK1, KARS1, KCTD12, KHK, KIAA0319L, KIF23, KISS1, KPNA4, KPNB1, KRT18, LAMA5, LAMB2, LAMB3, LAMC1, LAMC2, LAMP1, LAMP2, LAMTOR1, LAMTOR3, LANCL1, LAP3, LASP1, LDHA, LDHB, LDLR, LFNG, LGALS1, LGALS3, LGALS3BP, LGALS8, LGMN, LIF, LIN7C, LIPA, LMAN2, LNPEP, LOX, LOXL2, LOXL4, LRP6, LRPAP1, LRRC57, LSM6, LSR, LTA4H, LTBP1, LTBP3, LTBP4, LXN, LY96, LYPLA1, LYPLA2, LYPLAL1, MACROH2A1, MAN2A1, MAN2B1, MAN2B2, MANF, MAP2K1, MAP4, MAP4K4, MAPK1, MAPK14, MAPKAPK3, MARCKS, MARCKSL1, MAT2B, MATN2, MATN3, MCAM, MDH1, MDH2, MDK, MELTF, MET, METRN, METRNL, MFAP2, MFGE8, MGAT1, MGAT5, MICA, MIF, MINPP1, MITD1, MMP1, MMP14, MMP3, MOCS2, MOGS, MON2, MPI, MPST, MSLN, MSN, MSRA, MT-CO2, MTHFD1, MTPN, MVB12A, MVP, MYADM, MYDGF, MYG1, MYH9, MYO1C, MYOF, NAA15, NAA50, NACA, NAGA, NAGK, NAGLU, NANS, NAPA, NAPRT, NARS1, NAXE, NCKAP1, NCSTN, NDFIP1, NDNF, NDRG1, NECTIN2, NEDD4, NEGR1, NENF, NEU1, NHERF1, NHERF2, NHLRC3, NIBAN1, NIBAN2, NIT1, NIT2, NME1, NME3, NOG, NOTCH2, NPC1, NPC2, NPEPPS, NQO2, NR2C2AP, NRAS, NRG1, NRP1, NRP2, NSF, NT5C, NT5E, NTN4, NUBP1, NUCB1, NUCLEOLIN, NUDCD2, NUDT1, NUDT3, NUDT5, NUDT9, NUMA1, NUTF2, OAF, OLA1, OLFML2A, OSTF1, OTUB1, P3H1, P4HB, PA2G4, PABPC1, PACSIN2, PACSIN3, PAFAH1B1, PAFAH1B2, PAFAH1B3, PAICS, PAM, PARK7, PAXX, PCBD1, PCBP1, PCK2, PCMT1, PCNA, PCOLCE2, PCSK9, PDCD10, PDCD5, PDCD6, PDCD6IP, PDGFA, PDGFC, PDGFD, PDHB, PDIA3, PDIA6, PDXK, PDXP, PEBP1, PEF1, PEPD, PFAS, PFDN2, PFKL, PFKM, PFKP, PFN1, PFN2, PGAM1, PGD, PGK1, PGLS, PGM1, PGM2, PGRMC1, PHB1, PHB2, PHGDH, PHPT1, PIN4, PITPNA, PITPNB, PKM, PLA2G15, PLAA, PLAT, PLAU, PLAUR, PLBD2, PLD3, PLEC, PLOD1, PLOD2, PLOD3, PLPBP, PLS1, PLXNB2, PM20D2, PMM2, PMVK, PNP, PNPO, PODXL, PPA1, PPA2, PPCS, PPIA, PPIB, PPIC, PPIL1, PPP1CA, PPP1CB, PPP1R7, PPP2CA, PPP2CB, PPP2R1A, PPP2R1B, PPP3CA, PPT1, PPT2, PRADC1, PRCP, PRDX1, PRDX2, PRDX3, PRDX4, PRDX5, PRDX6, PRKACB, PRKAG1, PRKAR2A, PRNP, PROCR, PROS1, PRPS2, PRSS23, PRTG, PSAP, PSAT1, PSMA1, PSMA2, PSMA3, PSMA4, PSMA5, PSMA6, PSMA7, PSMB1, PSMB2, PSMB3, PSMB4, PSMB5, PSMB6, PSMB7, PSMB8, PSMB9, PSMC5, PSMC6, PSMD1, PSMD11, PSMD12, PSMD13, PSMD14, PSMD2, PSMD3, PSMD6, PSMD7, PSMD8, PSME1, PSME2, PTBP1, PTER, PTGES3, PTGR2, PTMA, PTPA, PTPN23, PTPRF, PTPRG, PTPRJ, PTPRS, PTRHD1, PTTG1IP, PTX3, PUDP, PVR, PXDN, PYGB, PYGL, QDPR, QSOX1, QSOX2, RAB10, RAB13, RAB14, RAB18, RAB1A, RAB21, RAB22A, RAB23, RAB2A, RAB32, RAB34, RAB35, RAB5A, RAB5B, RAB5C, RAB7A, RAB8A, RAB8B, RAC2, RACK1, RALA, RALB, RAN, RAP1GDS1, RAP2B, RARS1, RBBP9, RBMX, RDX, REEP5, RFTN1, RHEB, RHOA, RHOC, RHOG, RNASE4, RNASET2, RND3, RNF11, RNH1, RNPEP, ROBO1, RP2, RPE, RPL10A, RPL11, RPL12, RPL14, RPL22, RPL23, RPL23A, RPL24, RPL27, RPL28, RPL3, RPL30, RPL31, RPL34, RPL35A, RPL37A, RPL4, RPL5, RPL7, RPL7A, RPLP1, RPLP2, RPS10, RPS11, RPS13, RPS14, RPS15A, RPS16, RPS18, RPS19, RPS2, RPS20, RPS25, RPS28, RPS29, RPS3, RPS3A, RPS4X, RPS5, RPS7, RPS8, RPS9, RRAS, RRAS2, RRM1, RRM2, RRM2B, RSU1, RTN3, RTN4, RUVBL1, RUVBL2, S100A10, S100A11, S100A13, S100A16, S100A6, SAR1A, SAT2, SCAMP3, SCLT1, SCP2, SCPEP1, SDC1, SDC4, SDCBP, SDF2, SDF4, SDSL, SEC13, SEC14L2, SECTM1, SELENOF, SEMA3C, SEMA4C, SEPTIN11, SEPTIN7, SERBP1, SERINC1, SERPINB1, SERPINB2, SERPINB6, SERPINB7, SERPINB8, SERPINB9, SERPINE1, SERPINE2, SERPINH1, SERPINI1, SFN, SGSH, SH3BGRL, SH3BGRL2, SH3BGRL3, SH3GL1, SH3GLB1, SHMT1, SHMT2, SIAE, SIL1, SKP1, SLC1A5, SLC25A3, SLC25A5, SLC2A1, SLC3A2, SLC7A5, SLIT1, SLIT2, SLK, SMC2, SMC3, SMPD1, SMS, SND1, SNF8, SNRPD2, SNRPD3, SNRPE, SNX12, SNX2, SNX3, SOD1, SOD2, SOD3, SORD, SPAG9, SPINT2, SPR, SPTAN1, SPTBN1, SQSTM1, SRA1, SRC, SRGN, SRI, SRP14, SRP9, SRPX2, SRSF1, SRSF2, SRSF7, SSBP1, SSR4, ST3GAL1, ST3GAL2, STAMBP, STAU1, STC1, STK10, STK24, STMN1, STOM, STUB1, STX7, SUB1, SUCLG1, SYNGR2, TACSTD2, TAGLN2, TALDO1, TARS1, TAX1BP3, TBCA, TCP1, TFG, TFPI, TFRC, TGFB1, TGFB2, TGFBI, TGFBR3, TGM2, THBS1, TIAL1, TIMM8B, TIMP1, TIMP2, TIMP3, TINAGL1, TKFC, TKT, TLN1, TM9SF2, TMBIM1, TMED10, TMEM109, TMEM132A, TMEM59, TNC, TNFRSF1A, TNPO1, TOLLIP, TOR1A, TOR1B, TOR3A, TP53I3, TPI1, TPM3, TPM4, TPMT, TPP1, TPT1, TRAP1, TRIP10, TRMT112, TSG101, TSKU, TSLIG1, TST, TTC38, TTN, TTYH3, TUBA1B, TUBA4A, TUBB, TUBB2A, TUBB3, TUBB4B, TUBB6, TUFM, TWF2, TWSG1, TXLNA, TXN, TXNDC16, TXNDC17, TXNDC5, TXNL1, UBA1, UBE2D2, UBE2G1, UBE2K, UBE2L3, UBE2M, UBE2N, UBE2V1, UBE2V2, UCHL3, UFC1, UFM1, UGDH, UGGT1, UGP2, ULBP2, UNC119B, USP14, UXS1, VAMP7, VASN, VASP, VAT1, VCL, VCP, VDAC1, VDAC2, VEGFA, VEGFC, VIM, VLDLR, VPS25, VPS26A, VPS28, VPS29, VPS35, VPS37B, VPS4A, VTA1, WARS1, WASF2, WDR1, XPNPEP1, XPNPEP3, YARS1, YBX1, YES1, YKT6, YWHAB, YWHAE, YWHAG, YWHAH, YWHAQ, YWHAZ, ZG16B
Column: mmc8.xlsx-Sup_Table_2-Unnamed_1

Genes (1460): A2ML1, AARS1, AASDHPPT, ABHD14B, ABI1, ACAA2, ACADM, ACAT1, ACAT2, ACE, ACLY, ACO1, ACOT11, ACOT13, ACOT7, ACP1, ACP3, ACP7, ACTB, ACTG1, ACTN1, ACTN4, ACTR1A, ACTR1B, ACTR2, ACTR3, ACY1, ACYP1, ADA, ADAM10, ADAM15, ADAM9, ADAMTS1, ADAMTSL4, ADGRG1, ADH5, ADIRF, ADNP, ADSS2, AGA, AGR2, AGRN, AHCTF1, AHCY, AHCYL1, AHNAK, AHSA1, AIMP1, AK1, AK2, AKR1A1, AKR1B1, AKR1B10, AKR1C1, AKR1C3, AKR7A2, ALAD, ALCAM, ALDH16A1, ALDH1A3, ALDH2, ALDH7A1, ALDH9A1, ALDOA, ALDOC, ALOX15B, ALYREF, ANG, ANGPT1, ANGPTL4, ANKFY1, ANP32B, ANPEP, ANTXR1, ANXA1, ANXA11, ANXA3, ANXA4, ANXA5, ANXA6, ANXA7, ANXA8L1, AOC1, AP1M1, AP1S1, AP2M1, APEH, APLP2, APMAP, APOB, APOC3, APP, APPL1, APRT, AREG, ARF4, ARF5, ARF6, ARG1, ARHGAP1, ARHGDIA, ARHGDIB, ARL2, ARL3, ARL6IP5, ARPC1A, ARPC1B, ARPC2, ARPC3, ARPC4, ARPC5, ARPC5L, ARRDC1, ARSA, ASAH1, ASL, ASS1, ATIC, ATP1A1, ATP1B1, ATP1B3, ATP2B1, ATP5F1A, ATP5F1B, ATP5PD, ATP6AP1, ATP6AP2, ATP6V0D1, ATP6V1A, ATP6V1B2, ATP6V1C1, ATP6V1D, ATP6V1E1, ATP6V1F, ATP6V1G1, ATP6V1H, ATRN, ATXN10, AXL, AZGP1, B2M, B3GAT3, B3GNT2, B4GALT1, B4GALT5, B4GAT1, BAIAP2, BAIAP2L1, BANF1, BASP1, BAX, BCR, BGN, BID, BKGD, BLMH, BLVRA, BLVRB, BMP1, BMP2, BMP5, BOLA2, BOLA3, BPNT1, BRK1, BROX, BSG, BST2, BTD, C1QBP, C1QL1, C1QTNF3, C1R, C1RL, C1S, C1orf116, C2orf69, C3, CA2, CAB39, CACNA2D1, CACYBP, CAD, CALM1, CALR, CALU, CAND1, CANT1, CANX, CAP1, CAPG, CAPN1, CAPN2, CAPN7, CAPNS1, CAPS, CAPZA1, CAPZA2, CAPZB, CARHSP1, CARMIL1, CASK, CASP14, CAT, CBR1, CBR3, CC2D1A, CCDC25, CCDC80, CCL20, CCN1, CCN2, CCN5, CCT2, CCT3, CCT4, CCT5, CCT6A, CCT7, CCT8, CD109, CD14, CD151, CD276, CD2AP, CD44, CD46, CD55, CD58, CD59, CD81, CD82, CD9, CDA, CDC37, CDC42, CDC42BPB, CDCP1, CDH1, CDH13, CDH2, CDK1, CDK6, CEMIP2, CFAP20, CFB, CFD, CFH, CFI, CFL1, CFL2, CHAD, CHGB, CHID1, CHMP1A, CHMP2A, CHMP2B, CHMP3, CHMP4B, CHMP5, CHP1, CHST14, CILP2, CKAP4, CKMT1A, CLASP1, CLIC1, CLIC4, CLN5, CLSTN1, CLSTN3, CLTC, CLU, CMPK1, CNDP2, CNN2, CNOT1, CNP, CNTN1, COCH, COL11A1, COL12A1, COL16A1, COL18A1, COL1A1, COL1A2, COL2A1, COL4A1, COL4A2, COL5A1, COL6A1, COL6A2, COL6A3, COL7A1, COMMD1, COMP, COMT, COPA, COPS4, COPS6, COPS8, CORO1A, CORO1B, COTL1, COX4I1, CPA4, CPE, CPM, CPNE1, CPNE3, CPPED1, CPVL, CREG1, CRELD2, CRIM1, CRISPLD2, CRK, CRKL, CRTAP, CRYZ, CS, CSE1L, CSF1, CSK, CSNK2B, CSPG4, CSRP1, CST3, CST6, CSTA, CSTB, CTBS, CTH, CTNNB1, CTNND1, CTSA, CTSB, CTSC, CTSD, CTSF, CTSH, CTSL, CTSS, CTSV, CTSZ, CTTN, CUL3, CUL4B, CUTA, CXADR, CXCL1, CXCL16, CXCL3, CXCL5, CXCL8, CYB5A, CYB5R3, CYFIP1, CYRIB, CZIB, DAG1, DARS1, DBI, DBNL, DCD, DCN, DCTD, DCTN2, DCXR, DDAH1, DDAH2, DDB1, DDR1, DDX23, DDX3X, DDX5, DERA, DHRS4, DHX36, DIP2B, DIPK2A, DKK1, DLG1, DLG3, DLK2, DLST, DMBT1, DNAJA1, DNAJA2, DNAJB1, DNAJB4, DNAJB6, DNAJC13, DNAJC5, DNAJC7, DNASE1L1, DNASE2, DNM2, DNPEP, DNPH1, DPP3, DPP7, DPYSL2, DSC2, DSC3, DSG1, DSG2, DSG3, DSP, DST, DSTN, DUSP3, DUT, DYNC1H1, DYNLL1, DYNLRB1, ECE1, ECH1, ECHDC1, ECHS1, ECI1, ECM1, EDF1, EEA1, EEF1E1, EEF1G, EEF2, EFEMP1, EFHD2, EFNA1, EFNA5, EFNB1, EGFR, EHD1, EHD2, EHD4, EIF2A, EIF2S1, EIF3B, EIF3E, EIF3H, EIF3I, EIF3K, EIF4A1, EIF4E, EIF6, ELOB, EML2, ENDOD1, ENG, ENO1, ENO2, ENOPH1, ENTPD6, EPB41L2, EPCAM, EPDR1, EPHA2, EPHB2, EPHB3, EPHB4, EPS8, EPS8L2, ERAP1, ERBIN, ERP29, ERP44, ESD, ESF1, ETFA, ETFB, EXOSC9, EXT2, EXTL2, EZR, F11R, F3, FABP5, FAH, FAM20C, FAM234A, FAM3A, FAM3C, FAP, FASN, FAT1, FBLN1, FBLN2, FBN1, FBP1, FBXO2, FGFBP1, FGFR4, FH, FKBP1A, FKBP2, FKBP4, FKBP5, FLNA, FLNB, FLOT1, FLRT3, FN1, FNBP1L, FSCN1, FST, FSTL1, FSTL3, FTH1, FTL, FUCA1, FUCA2, FURIN, G6PD, GAA, GALC, GALE, GALK1, GALNS, GALNT2, GALNT3, GALNT7, GANAB, GAPDH, GART, GAS6, GATD1, GBA1, GBE1, GBP1, GCNT1, GDA, GDI2, GET3, GFER, GFPT1, GFUS, GGCT, GGH, GIPC1, GLA, GLB1, GLG1, GLO1, GLOD4, GLRX, GLRX3, GLTP, GM2A, GMDS, GMPPA, GMPPB, GNA11, GNAI1, GNAI2, GNAI3, GNAQ, GNAS, GNB1, GNB2, GNG12, GNL1, GNPDA1, GNPTG, GNS, GOLGA4, GOLM1, GOT1, GOT2, GPC1, GPC6, GPI, GPRC5A, GPX1, GRB2, GRHPR, GRIPAP1, GRN, GSN, GSR, GSS, GSTA3, GSTK1, GSTO1, GSTP1, GUSB, GYG1, H1-5, H3C1, H4C1, HABP2, HAGH, HAPLN3, HBS1L, HDDC2, HDGF, HDHD2, HDLBP, HEBP1, HEBP2, HEXA, HEXB, HGFAC, HGS, HIBCH, HIKESHI, HINT1, HLA-A, HLA-C, HMGB1, HMGB2, HMOX1, HNRNPA1, HNRNPC, HNRNPD, HNRNPDL, HNRNPK, HNRNPL, HNRNPM, HPCAL1, HPRT1, HS6ST2, HSD17B12, HSP90AA1, HSP90AB1, HSP90B1, HSPA13, HSPA2, HSPA4, HSPA5, HSPA8, HSPA9, HSPB1, HSPD1, HSPE1, HSPG2, HSPH1, HTRA1, HUWE1, HYOU1, IAH1, IARS1, ICAM1, IDE, IDH1, IDH2, IFI30, IFT25, IGF2, IGF2R, IGFBP2, IGFBP3, IGFBP4, IGFBP5, IGFBP6, IGFBP7, IGSF8, IL11, IL18, IL1A, IL1R2, IL1RAP, IL1RN, IL33R, IL36G, IL6, IL6ST, IMPA1, IMPDH2, INA, INHA, INHBA, IQGAP1, IQGAP2, IRF2BPL, IRF6, ISG15, ISOC1, IST1, ITCH, ITGA3, ITGA6, ITGAV, ITGB1, ITGB4, ITGB5, ITGBL1, ITM2B, ITSN2, JAG1, JMJD8, JUP, KARS1, KAZALD1, KCTD12, KIF23, KIRREL1, KLK6, KLKB1, KPNA4, KPNB1, KRT18, LAD1, LAMA3, LAMA4, LAMA5, LAMB1, LAMB2, LAMB3, LAMC1, LAMC2, LAMP1, LAMTOR2, LANCL1, LAP3, LASP1, LCN2, LCP1, LDHA, LDHB, LDLR, LFNG, LGALS1, LGALS3, LGALS3BP, LGALS8, LGMN, LIF, LIN7C, LIPA, LIPG, LMAN1, LMAN2, LOX, LOXL1, LOXL2, LPL, LRG1, LRP6, LRP8, LRRC57, LRSAM1, LSM6, LSR, LTA4H, LTBP1, LTBP2, LTBP3, LTBP4, LUZP1, LXN, LYN, LYPD3, LYPLA1, LYPLA2, LYPLAL1, LYZ, MACROH2A1, MAN1A1, MAN2A1, MAN2B1, MAN2B2, MANF, MAP2K1, MAP4, MAP4K4, MAPK1, MAPK14, MAPK3, MARCKS, MARCKSL1, MASP1, MAT2B, MCAM, MDH1, MDH2, MELTF, MET, METRNL, MFAP1, MFAP2, MFGE8, MGAT1, MGAT5, MGP, MIA, MIEN1, MIF, MINPP1, MMP13, MMP14, MMP15, MMP2, MMP7, MMP9, MON2, MOV10, MPHOSPH8, MPI, MPST, MSLN, MSN, MSRA, MST1, MTHFD1, MTM1, MTMR2, MTPN, MVB12A, MVP, MYDGF, MYG1, MYH10, MYH14, MYH9, MYL6, MYL6B, MYO1B, MYO1C, MYO1E, MYO6, MYOF, NAA15, NAA50, NACA, NAGA, NAGK, NAGLU, NAMPT, NANS, NAPA, NAPRT, NARS1, NAXE, NCKAP1, NCOA5, NCSTN, NDRG1, NDRG3, NECTIN1, NECTIN2, NECTIN4, NEDD4, NEDD8, NEGR1, NELL2, NENF, NEU1, NHERF1, NHERF2, NIBAN1, NIBAN2, NID1, NID2, NIT1, NIT2, NME1, NME2, NME3, NOTCH2, NOTCH3, NPC2, NPEPPS, NPNT, NQO1, NQO2, NR2C2AP, NRAS, NRP1, NRP2, NSF, NT5C, NT5E, NUBP1, NUCB1, NUCB2, NUCLEOLIN, NUDCD2, NUDT1, NUDT14, NUDT3, NUDT5, NUDT9, NUMA1, NUTF2, OAF, OCRL, OLA1, OLFML3, OSTF1, OTUB1, OXSR1, P3H1, P4HB, PA2G4, PABPC1, PABPN1, PACSIN2, PACSIN3, PAFAH1B1, PAFAH1B2, PAFAH1B3, PAICS, PALS1, PAM, PAPPA, PARK7, PATJ, PAXX, PCBD1, PCBP1, PCBP2, PCDHGC3, PCK2, PCMT1, PCNA, PCOLCE2, PCSK5, PCSK6, PCSK9, PCYOX1, PDCD10, PDCD5, PDCD6, PDCD6IP, PDGFC, PDGFD, PDHB, PDIA3, PDIA6, PDLIM2, PDXK, PDXP, PDZD11, PEBP1, PEF1, PEPD, PF4, PFAS, PFDN2, PFKL, PFKM, PFKP, PFN1, PFN2, PGAM1, PGD, PGK1, PGLS, PGM1, PGM2, PGRMC1, PHB1, PHB2, PHGDH, PHPT1, PI3, PIN4, PIP4K2C, PITPNA, PITPNB, PKM, PKP1, PLA2G15, PLAA, PLAT, PLAU, PLAUR, PLBD2, PLEC, PLIN2, PLOD1, PLOD2, PLOD3, PLPBP, PLS1, PLSCR1, PLTP, PLXNA1, PLXNB2, PM20D2, PMM2, PNP, PNPO, PODXL, POP1, PPA1, PPA2, PPBP, PPCS, PPFIA1, PPFIBP1, PPIA, PPIB, PPIC, PPIL1, PPL, PPP1CA, PPP1CB, PPP1R7, PPP2CA, PPP2CB, PPP2R1A, PPP2R1B, PPP3CC, PPT1, PRCP, PRDX1, PRDX2, PRDX3, PRDX4, PRDX5, PRDX6, PRG4, PRKACA, PRKAG1, PRKAR2A, PRKCD, PRKCI, PRNP, PROCR, PROM2, PRPS2, PRRC2A, PRSS12, PRSS22, PRSS23, PRSS8, PSAP, PSAT1, PSMA1, PSMA2, PSMA3, PSMA4, PSMA5, PSMA6, PSMA7, PSMB1, PSMB2, PSMB3, PSMB4, PSMB5, PSMB6, PSMB7, PSMB8, PSMB9, PSMC5, PSMC6, PSMD1, PSMD11, PSMD12, PSMD13, PSMD14, PSMD2, PSMD3, PSMD6, PSMD7, PSMD8, PSME1, PSME2, PTBP1, PTGES3, PTGR1, PTMA, PTPA, PTPN23, PTPN6, PTPRF, PTPRG, PTPRS, PTX3, PUDP, PVR, PXDN, PYCARD, PYGB, PYGL, QDPR, QSOX1, QSOX2, RAB10, RAB13, RAB14, RAB18, RAB1A, RAB1B, RAB21, RAB22A, RAB2A, RAB34, RAB35, RAB3D, RAB3GAP1, RAB5A, RAB5C, RAB6A, RAB7A, RAB8A, RACGAP1, RACK1, RALA, RALB, RAN, RAP1A, RAP1B, RAP1GDS1, RAP2B, RARRES1, RARS1, RBBP9, RBP4, RDX, RHOA, RHOC, RHOG, RIDA, RIPOR1, RNASE4, RNASET2, RNH1, RNPEP, ROBO1, RPE, RPL10A, RPL11, RPL12, RPL14, RPL15, RPL22, RPL23, RPL23A, RPL24, RPL27, RPL28, RPL3, RPL30, RPL31, RPL35A, RPL4, RPL5, RPL7, RPL7A, RPLP1, RPLP2, RPS11, RPS13, RPS14, RPS15A, RPS16, RPS18, RPS19, RPS2, RPS20, RPS25, RPS28, RPS3, RPS3A, RPS5, RPS7, RPS8, RPS9, RPSA, RRAS2, RRM1, RSU1, RTN3, RTN4, RUVBL1, RUVBL2, S100A10, S100A11, S100A13, S100A14, S100A16, S100A6, S100A7, S100A8, S100A9, S100P, SAFB2, SAR1A, SBSN, SCAMP3, SCARB1, SCARB2, SCG2, SCP2, SCPEP1, SCRIB, SDC1, SDC4, SDCBP, SDF4, SDHB, SEC13, SEC14L2, SECTM1, SELENOF, SEMA3A, SEMA3B, SEMA3C, SEMA3F, SEMA4C, SEMA4D, SEPTIN11, SEPTIN7, SERBP1, SERPINA1, SERPINA3, SERPINB1, SERPINB2, SERPINB3, SERPINB4, SERPINB5, SERPINB6, SERPINB7, SERPINB8, SERPINB9, SERPINC1, SERPINE1, SERPINE2, SERPINH1, SERPINI1, SFN, SFRP1, SH3BGRL, SH3BGRL3, SH3GL1, SHMT1, SHMT2, SIAE, SIN3A, SKP1, SLC16A1, SLC1A5, SLC25A5, SLC2A1, SLC38A1, SLC3A2, SLC44A1, SLC44A2, SLC7A5, SLIT2, SLK, SLPI, SMARCA4, SMC2, SMC3, SMOC1, SMPD1, SMPDL3B, SMS, SNAP23, SND1, SNF8, SNRPD2, SNRPD3, SNRPE, SNX12, SNX2, SNX3, SNX9, SOD1, SOD2, SORD, SPAG9, SPARC, SPEN, SPINK5, SPINT1, SPINT2, SPOCK2, SPON1, SPON2, SPR, SPTAN1, SPTBN1, SPTBN2, SQSTM1, SRC, SRI, SRP14, SRP9, SRPRA, SRPX2, SRSF1, SRSF2, SRSF7, SSBP1, SSR4, ST14, ST3GAL4, ST6GAL1, STAMBP, STAU1, STC1, STC2, STEAP4, STK10, STK24, STK26, STMN1, STUB1, STX12, STX7, STXBP1, STXBP2, STXBP3, SUB1, SUCLA2, SUCLG1, SULF2, SVEP1, SYAP1, SYNE2, SYPL1, TACSTD2, TAGLN2, TALDO1, TARS1, TAX1BP3, TBC1D15, TBCA, TCP1, TDP2, TFG, TFIP11, TFPI2, TFRC, TGFB1, TGFB2, TGFBI, TGM2, THBS1, THBS4, THRAP3, THSD4, TIAL1, TIMP1, TIMP2, TIMP3, TIMP4, TINAGL1, TKFC, TKT, TLE3, TLL1, TLN1, TM9SF2, TMED4, TMEM132A, TNC, TNFAIP6, TNFRSF11B, TNFRSF1A, TNFSF13, TNPO1, TOLLIP, TOMM70, TOR1B, TP53I3, TPI1, TPM3, TPM4, TPMT, TPP1, TPPP3, TPT1, TRAP1, TRIM11, TRIP10, TRMT112, TSG101, TSKU, TSLIG1, TSPAN6, TTC38, TTN, TUBA1B, TUBA4A, TUBB, TUBB2A, TUBB3, TUBB4B, TUBB6, TUBB8, TUFM, TWF2, TWSG1, TXLNA, TXN, TXNDC16, TXNDC17, TXNDC5, TXNL1, TXNRD1, UBA1, UBAC1, UBE2G1, UBE2K, UBE2L3, UBE2M, UBE2N, UBE2V1, UBE2V2, UCHL3, UFC1, UFM1, UGDH, UGGT1, UGP2, ULBP2, UQCRC2, USP14, UXS1, VAMP3, VAMP7, VASN, VASP, VAT1, VCAN, VCL, VCP, VDAC1, VDAC2, VDAC3, VEGFA, VEGFB, VEGFC, VGF, VIM, VNN1, VPS26A, VPS28, VPS29, VPS35, VPS36, VPS37B, VPS4B, VPS50, VTA1, WARS1, WASF2, WASL, WDR1, WDR33, WFDC2, WNT5A, XPNPEP1, XYLT1, YARS1, YBX1, YES1, YKT6, YWHAB, YWHAE, YWHAG, YWHAH, YWHAQ, YWHAZ
Column: mmc8.xlsx-Sup_Table_4-Unnamed_1

Paper: PMC8041663 (part 1 of 2)
